Source: Rummagene, which extracts columns of genes from supplementary tables. Genes are given as human symbols even where the study used another organism, and not in the table's order.

Genes (24): APOL1 APOL2 ARHGEF4 ATP10B CATSPERB CD55 CEACAM5 DHRS9 DUOX2 DUOXA2 EGLN3 ERO1A FAM13A FER1L6 FSIP2 IGFBP3 KHDRBS2 MUC3A NALF1 NDRG1 NEBL PDE3A PLOD2 SPINK4
Column: 41598_2025_Article_11028.nxml-Table_1-Gene

Genes (31): ACTB ACTG1 CLDN2 CLU DEPDC1B EEF1A1 EEF2 HMGCS1 HS3ST5 HSP90AB1 HSPA8 KRT18 KRT19 KRT8 LYZ RPL13A RPL3 RPL41 RPL6 RPLP1 RPS12 RPS2 RPS23 RPS4X RPS6 RPS8 S100A6 SERPINA1 SOX9 ST6GALNAC3 TFF2
Column: 41598_2025_Article_11028.nxml-Table_2-Gene

Paper: PMC12267505
